Gene lists read by software from the paper's tables and supplementary files (Rummagene). Names were converted to human gene symbols, whatever the organism studied; row order is not kept.

Genes (17): MUC13 MUC21 MUC7 MUC5B MUC6 MUC17 MUC8 MUC20 MUC5AC MUC19 MUC1 MCAM MUC4 MUC2 MUC12 MUC15 MUC16
Column: ijms-24-04227.nxml--Disease
Caption: diseases to further illustrate the relationship between mucus abnormalities and diseases (as depicted in **Table 3**)  Illustration of mucin-related diseasesMain organsCardinalsymptomsMucus thicknessGlycosylationSialylationMUC1MUC2MUC3MUC4MUC5ACMUC5BMUC6MUC7MUC8MUC10MUC12MUC13MUC15MUC16MUC17MUC18MUC19MUC20MUC21Refs.

Paper: PMC9960128
